Source: Rummagene, which extracts columns of genes from supplementary tables. Genes are given as human symbols even where the study used another organism, and not in the table's order.

Genes (5): HLA-B, NOS2, CLCN7, ACAA2, ERAP1
Column: iovs-61-6-3.nxml--Nearby_Genes
Caption: Results of top signals are summarized in **Table 3**  Results of Summary Data-Based Mendelian Randomization Analysis for AAU with eQTL DataNearby GenesERAP1MERTKAMFRIL11RASLFN5GALTCCR2

Paper: PMC7415282
